Gene lists read by software from the paper's tables and supplementary files (Rummagene). Names were converted to human gene symbols, whatever the organism studied; row order is not kept.

Genes (20): AREG BIRC3 CSF3 CXCL8 FAM163A IL7R INHBA MT-ND1 MT-ND2 MT-ND3 MT-ND4 MT-ND5 MT-ND6 NFATC2 PTX3 RGS4 SERPINB2 TET3 TNFAIP3 TNFRSF18
Column: 41598_2024_Article_66822.nxml-Table_2-Gene_symbol

Genes (16): BMP3 CDH3 EGR2 EGR4 FAM78A FOS GJA5 H3C2 ID3 IER2 MEX3B NPY2R OXTR SLC40A1 SMAD6 SOX4
Column: 41598_2024_Article_66822.nxml-Table_3-Gene_symbol

Genes (6): EGR2 FOS ID3 SLC40A1 SMAD6 SOX4
Column: 41598_2024_Article_66822.nxml-Table_5-Genes

Paper: PMC11282054
